Paper: PMC13694392 (part 7 of 8)
Source: Rummagene, which extracts columns of genes from supplementary tables. Genes are given as human symbols even where the study used another organism, and not in the table's order.

Column: 401_2026_3110_MOESM3_ESM.xlsx-ExNeuron_PSP152TvCtrl-gene
Genes (2499): TSN, MAST4, ANKFY1, CENPC, BRSK2, RPRML, HS6ST1, ANAPC16, RPL34, PDE12, PRH1, TMEM205, NHP2, TNRC18, SDC3, PACS2, FKBP1A, CASP8AP2, TUBB2A, LZTS1, SSB, CSE1L, EEF1AKMT2, ICA1, MED28, ARMCX4, SLC41A2, FHIT, RPL28, RHBDL3, ARID1A, ST8SIA5, WASF1, TAFA2, TMED8, ARL4C, CDKL5, MAP3K9, RNF130, SESN3, PRRC2C, PTMS, ATP13A3, TXN, PPFIA3, NRSN1, PSMC6, AKAP1, NDUFB5, SLC66A2, FHIP2A, RYK, TRAPPC5, LMTK2, NRF1, MED29, RPS24, RAPGEFL1, CD46, NEXMIF, DPP7, C1orf122, OXSR1, SELENOK, BTRC, ADGRA1, SMARCA4, SMARCC1, RPL23A, BEND6, SYT14, ZCCHC14, PCNT, ZNF25, RPRD1A, PSMA3, MBP, COMMD6, MAGED2, DYNLRB1, DZIP1, NOVA2, POU6F1, ALDH3A2, NR2C2, PTEN, PNMA6A, CHD5, TRPM3, ANTKMT, BRAF, MED31, CPLX2, KLHL28, PKNOX2, PAPOLA, ZNF626, KLF12, UBE2R2, RASD1, RPL27, CLVS1, GSPT1, TECR, CNPY2, PLEKHA6, FAU, SPECC1, PHF3, NT5C3B, KCNH7, FBXO41, NUMBL, AGAP3, WDR11, ZNF780B, PSMC5, LDLRAD4, GPBP1L1, CELF1, FBXL18, CYLD, RNFT2, HMGN2, RAB15, IQSEC1, GTF3C4, SESN1, CREBRF, WDR45B, PSEN1, MAP1LC3B, NDUFC1, CNTNAP1, FRRS1L, HMGXB4, DBNDD2, CDKL2, CWF19L2, LYNX1, ZYG11B, TCEAL7, URGCP, HIPK1, SSNA1, OMG, CENPV, HNRNPA2B1, RPS25, SLK, SEZ6L2, HIPK2, PHYHIP, MGAT4C, SIRPA, PNPLA6, PCNX2, ANKRD24, VDAC1, BEX5, GGCT, UBL5, CAMKV, KLF13, NFE2L1, DMTN, ZNF529, ZBTB44, EPB41L4B, CUX2, KMT5A, UQCR11, MAP3K13, AP1B1, ZNF770, MCUR1, RAP2B, XRRA1, SH3GLB2, C19orf53, DUSP6, DCUN1D2, CLIP2, USP47, CCNH, LAMTOR3, USO1, RUNDC3B, TOMM6, RASA2, SMAD3, NDUFB11, POLR2I, MT-ND3, CDK8, CHCHD6, DNAJB4, APLP2, UBN1, SIRT2, PTPN9, FEM1B, PFDN5, AGL, SNX10, RBM27, BCL2L2, LSM11, ALMS1, FTL, ATMIN, ZNF655, PIANP, SCG3, USP34, UBE2Q1, ZNF273, RPL39, MRPL41, NKIRAS1, HSPE1, CACNB4, ETV1, MT-CYB, H1-0, TAF4B, SEC14L5, TUB, EML6, LRRC8D, PHF10, GAS7, ANAPC1, APBA1, RFX7, ZHX3, PAK5, MYO9A, BCR, NDRG1, UBXN7, RNF44, PLEKHO1, MEST, YEATS2, ATP6V1F, DLGAP2, NLGN2, AK3, CAPN7, SGTB, NME5, GAPDH, BCAN, STRADA, YIPF6, DACH2, MAST1, SYBU, LHPP, STRIP1, DAB2IP, SVIP, CSNK1E, PPID, CASKIN1, ATP1A3, PABPN1, LRATD1, NASP, LRRC4B, AHCYL1, SPRYD7, SCN4B, SGCB, CSPG5, CASTOR2, KDM5C, ARHGEF12, SPTB, GRIN1, MFAP3L, RPS6KB1, C6orf62, NAA38, ATP1A2, AGPAT4, RAB9B, ZCCHC2, PDPK1, DHX33, EIF3H, KPNA5, ARPC3, RCHY1, LRRC8A, SGSM2, HSPA8, RTRAF, RPS12, PITPNC1, GPD1L, RAB5B, PTGR1, RPL7L1, RPS5, FBXO2, HYCC2, NPAS3, LAMTOR4, SYT7, SHISAL1, MPP1, SLC5A3, ROCK2, ACOT7, ATOX1, COPRS, SYAP1, NAP1L3, NAT14, SHANK2, RNPS1, C12orf76, LYRM9, GNAO1, PDZRN4, RNF8, TNFRSF21, SYF2, ATP5MJ, WIPF2, SLITRK1, GATAD1, C5orf24, HDAC4, PLCL1, CYB5R3, LZTS3, RPL36, PARK7, GALNT8, CRYL1, PFKFB3, CARM1, DPP8, SLC35F5, MED13, FAT3, TSHZ1, EPHA5, GPR176, RPS16, SMS, AGBL4, TSLIG3A, ERCC5, ACAP2, DISP2, BROX, SPARCL1, C1orf115, TRIM2, UQCRH, BNIP3, CAMTA2, PCM1, TMEM63B, CTCF, CCNC, C2CD2L, SDHC, FAM110B, SLC8A2, SMARCC2, PTOV1, KDM2B, NUDT4, STXBP1, KAT6A, PSMD3, METAP2, CBX6, NAALADL2, SMIM12, HRAS, ARL15, SYMPK, NDUFB2, APOE, KIF16B, MAPK8IP2, TMEM179, MYH9, CAMTA1, LRRC8B, EGR3, PPP1R12B, RAD9A, CCT3, DBN1, ASH1L, LAGE3, SPAST, CRBN, RPL8, PSMD14, SRGAP3, EFNB2, MGLL, ARL14EP, PEX26, HIGD2A, DNAJC16, PRAG1, CRIP2, MAPK1IP1L, DCTN6, FBXW2, HERC2, KCNB1, SLC6A7, UBE2S, HAGH, NUP214, PITPNM2, HNRNPUL1, SLC35E3, FTCDNL1, RPS9, STAT2, SLC25A4, CCDC85A, TMEFF2, RAI1, SRSF8, HAX1, DCTN2, NDUFA11, THOC7, TTC9, RAB3GAP1, HSPH1, GGA3, DDRGK1, STRAP, AGPAT3, DENND5A, SMIM10L2A, MDH2, RPLP1, ADSS2, ROGDI, TBR1, MYL6B, LRPAP1, TMEM151A, RSRP1, LGALS1, NLGN1, EDF1, RALGAPB, TRIM37, STRN4, PURG, HSPA4, MDN1, RIC3, MRPL35, TMEM25, SGPP2, SNRPB2, RBBP4, MPHOSPH9, ATP5F1A, OGFRL1, PLPPR4, PPP1R16B, SLC25A27, NFIC, STRN, TMEM181, RPS28, MRPS28, ANKRD50, KIAA0319, PRELID1, UBAP2L, FLYWCH1, MARCHF7, RNF7, ATP5PD, SPTLC1, GNAI2, HIVEP2, KIAA0825, MAPK3, MRPS6, GLRA3, SLC4A1AP, COXFA4, DYNLL1, DHX9, TSPYL4, P2RX7, RNF144A, MYO6, FAM120A, PRRC2A, EIF3K, HEXIM1, ACVR1C, MYL12B, SST, CAMSAP1, SUMO3, USP9Y, NPEPPS, STX1B, LIN7C, ZNF483, CACYBP, PSMB7, TRA2B, SEC61B, NDUFS8, LAMTOR5, TRAPPC2, ZNF804A, FAM169A, TFCP2, GPRC5B, PRPF40A, CCK, DEF8, OST4, ZC3H13, YY1AP1, KCNH1, KIAA0586, EXOC7, SSTR2, DCTN3, HTT, EFR3A, RABGEF1, MAP1LC3A, KCTD2, TMEM14B, ENPP5, RABL6, PSMA6, METTL26, RTN2, KRTCAP2, EPHB1, HECTD4, DAD1, PRKCG, SCCPDH, IP6K2, ZNF532, UQCR10, ATF7IP, SLITRK5, CDH20, CREG2, AKAP8L, EPM2AIP1, LARP4, SLC20A1, TMEM245, ARPC1A, MARCHF6, ARHGAP32, MED15, SREBF2, BMPR1A, RACK1, MAPK8IP3, FTH1, SENP5, ZNF84, MAPK1, KPNA3, NUFIP2, RPL9, SMDT1, PHF20, TCP1, STK11, CUL4A, MEGF9, RSRC2, BTBD2, CLPB, ITGAV, ATG13, MGRN1, KCNJ9, RPS13, HECW2, RNF157, TUG1, AIDA, STUB1, RBM6, PDE4B, MADD, LRRC4, WNK1, B3GALNT1, USP31, GUK1, FGF14, MT-ND4L, CAMK1, ZNF236, NBDY, SEMA6B, IREB2, TULP4, AEBP2, CCDC57, MTURN, ANAPC10, KITLG, PHB1, ARK2N, QKI, RPS19BP1, RNF208, CSNK2B, ULK1, ORC2, FAM107A, NPDC1, SCAI, TENT2, KIFBP, ATXN7, CPEB4, MICAL3, TMEM59, RPS11, RBM4, KPNA4, TERF2, BTBD7, CELF2, UGGT2, RNASEH2B, RPS3, DSTYK, RAB5IF, RGS6, MRPL21, RBSN, NKTR, TMEM268, NOP56, HNRNPLL, RAB22A, ITM2B, AACS, PPM1K, MACIR, CYCS, HELZ, WWC2, SLC60A1, PLXNA4, BRD2, MT-ND1, UQCRQ, NACC1, PTPN13, CBX7, AKAP5, BCAS4, NAPG, SLC36A4, SMAD5, JADE1, FAM222B, PDCD7, TCP11L1, CTBP2, CELF3, TNK2, SERF2, FKBP5, NDUFB4, ARHGAP1, BTD, DNAJB6, GOT1, COPG2, TOP6BL, FSTL5, DTX3, TBC1D24, COX6B1, KBTBD6, DYNLL2, MBOAT2, NPAS2, CCDC88A, RPS26, CYRIA, HYOU1, POLR1D, ABLIM2, RPS14, GAK, ADAR, NOL7, HNRNPUL2, CHD6, LY6H, PRDX2, KDM1A, NIPAL2, ZNF292, TALDO1, TMEM248, EPB41L2, STXBP6, GABRG3, EEF1A2, SRP54, MMD, KBTBD11, PEAK1, CARTPT, SSU72, SLC25A16, DNAJA1, STX12, PPP1CC, NDUFA13, ZNF609, C1QTNF4, LRRC40, TTC39C, NME2, RIPOR2, LASP1, COX14, ZNF518A, DNAJC7, GSK3A, CHCHD10, ARL4A, TMEM126B, TKT, FKBP4, MARK4, ZFX, PINK1, AFF4, ACSL4, MCF2L, MT3, ARHGDIG, NMD3, UHRF2, MRPS24, PIK3CA, TMTC2, SYNGAP1, OCRL, KCNV1, PACRGL, PRKAA2, CFAP97, FBXW4, LSM14B, ASXL3, PIP5K1B, PPP1R13B, LRRC41, PHLPP2, BSN, RPS23, PTPRF, ZFAND5, ADGRL1, BIRC2, DCTN5, LATS1, ARFGAP1, AGPAT5, TMEM132D, TPI1, IBTK, MBD5, TTC28, NDUFA3, PSMA5, CDC42BPB, ACTR1B, PNMA3, CREM, CAPZA2, NSD1, NLGN4Y, ZFTRAF1, JMY, USP2, COX5B, FBXL5, SCG5, MGAT3, PALM, EEF1B2, SPRYD3, IMMT, STIP1, SCP2, ZNF827, BABAM2, THY1, GATAD2B, IFT57, XPO7, SMC5, MCRIP1, BTBD9, UBB, IARS1, KRIT1, ERCC1, NCEH1, PDIA6, CCDC171, ZMYND11, TUBGCP2, N4BP2L1, MIGA1, UBE2I, PCMT1, PDHB, ZNF519, ATXN7L3, VPS13B, CFDP1, ALDOC, DGKH, BAZ2A, CMC2, NACA, PSMB4, TSLIG3B, HSP90AB1, PDE4A, NETO2, DHX57, LCMT1, RPS27L, RPTOR, SKP1, SLC35E1, PSMD7, AMPD2, WDR37, RPS6KA5, MRPL57, ACTN2, PRXL2A, MFN1, AMBRA1, SH3KBP1, TPD52L2, OPN3, ATXN10, RASAL2, TSPYL1, RPL17, WDR82, FAM217B, RABAC1, ZNF791, STARD3NL, OTUB1, RPL3, PACSIN1, SHANK3, CCDC6, LRRN3, RPL29, CEP112, UMAD1, BHLHE40, NMT2, JPH3, RPL31, TBCB, CELSR2, MAPT, KCNC3, RPLP2, PTMA, DCAF8, ITCH, RBM33, USP25, PNMA8C, ST7, UNC80, STAT4, TRRAP, R3HDM2, FSD1L, HSPA5, FAM133B, PDIA3, TRIR, TMEM160, FBXL16, ATP5MG, PUF60, WDFY1, PLCB4, PTBP3, TBC1D22A, RASGRF2, ANXA7, RBM8A, ZNF346, COX8A, KCNC1, NFX1, GNA11, TUBB3, ATCAY, CDC42SE2, SAT2, LARP6, LCOR, AQP4, CLPX, SYNDIG1, LCLAT1, SAMD8, ZBTB7A, TLCD4, NAA20, BRSK1, CEP70, SNU13, KMT2A, DDT, MTMR12, SEPTIN4, TESPA1, HOOK3, MGAT4A, DYNLT2B, LSM14A, THAP12, VDAC2, IFT38, DOCK3, RHOB, LARP1, UQCRC2, ANKRD30BL, PDZD4, ATP5MC1, ADD2, WDR17, GOLGA8B, PFDN4, GLG1, ESD, ZNF358, CHGB, EPB41L1, RPS6, CAMK1G, SNX12, BRD4, MTX3, CSRNP3, ADAM17, WWOX, TUBA1A, ELOVL4, NDUFV1, UCHL1, PEG3, GLRX, CSNK1D, MT-ND2, UQCRC1, XRN1, TCF4, ENTPD4, STMN2, DDN, NTPCR, OPRM1, BLCAP, PDCD5, MAP3K2, ZC3H12B, NDUFS5, MAN2A1, MBOAT7, FASN, ATXN7L1, SLC9A7, RFX3, ERBB4, SAP18, ATP9B, AP2M1, SAMTOR, VDAC3, NDUFS3, ARHGAP44, MRPL1, SOCS5, DDI2, BLOC1S1, NPTXR, SLAIN1, MRPL20, GFOD1, DDHD2, IP6K1, TM2D1, FHOD3, THRA, TXLNG, LAMTOR1, PAQR3, SCN8A, CCNT2, ZNF385D, EVI5, SPP1, RAN, GPC1, SH3GLB1, KIAA0930, CAMK2G, IPO9, ZNF146, NSRP1, TRANK1, PCSK1, EIF3I, CBFA2T2, GABRA4, ANGEL2, ADARB1, ACTN4, INKA2, FAN1, LARP1B, GNAL, CFAP36, PRDM8, DNAJC15, TUBA4A, SNPH, CDK12, CIT, SPTBN2, BAG4, OXR1, RGMB, UQCC1, FAM117B, ATP5F1E, TMEM14A, NFIB, MYSM1, FNBP4, SLAIN2, ANXA6, MT-CO3, EEF1E1, GAD2, EMC2, KLHL36, KMT2E, SETD2, TMEM167B, SLC25A5, DENND1A, NDUFA1, BBLN, LRP1B, UBL4A, ANKRD10, TMEM130, TMEM33, NCAN, HPF1, EML5, GTF3A, ZDHHC21, ALCAM, NDUFB7, AGAP2, STIM1, MTLN, ING5, PSMB3, MTR, TPT1, MRPL42, FAM8A1, RALGPS1, PLXNA2, RNF24, DRG1, AMFR, BRI3BP, BBS9, NARF, RB1CC1, RMND5A, LAPTM4B, STAC2, YWHAH, RBM39, KCNC4, CHRM3, ILRUN, SNAP47, EIF2S2, CIBAR1, C1orf52, SMARCD3, RTN4, MRPL51, PURA, KIF1A, GALK2, SRSF9, CLTA, WDTC1, SUN1, PSMA7, CACNB3, MCPH1, PLEC, PTPA, NNAT, CST3, NUP93, TMEM165, RPL7A, ATP5MK, SENP2, VPS53, B4GALT5, SRRM1, PDXK, KIAA0319L, ITSN2, OSTF1, HNRNPL, KLF9, CNIH2, PLCL2, HSPB1, RETREG3, NDUFA9, SLC7A1, P4HTM, CLCN7, KIFAP3, TM9SF4, METTL6, TBC1D32, TRERF1, TMEM117, BAZ2B, PPP1R7, SOX5, HMOX2, YARS1, SH3RF1, XPO6, MZT2B, DICER1, WDR20, LIMK1, TCAF1, ATP9A, MRPL33, NDUFS4, COPS4, GIT1, MAP1A, THRB, DDHD1, AP1S2, PDE2A, PSMB6, PPM1L, GPALPP1, GRM7, CDC123, ZMYND8, MPPED2, ANKRD28, NECTIN1, HSP90AA1, SLC43A2, ANKRD12, RUFY2, CCDC30, FAM91A1, HNRNPM, SLTM, GSTO1, RABGAP1, CMTM4, TADA2A, KHDRBS3, NME7, GRIK2, SNRNP70, HINT3, CEP192, MBNL1, ULK2, EXOC3, AKAP11, CRY2, MAST3, DAPK1, ZMIZ2, HS2ST1, MSRA, TRAPPC9, PPP1R10, PRKG1, SLC16A7, RUNDC1, TTC9B, BTBD3, BAP1, RPS7, RSBN1, TAF2, ACBD3, DGKZ, NCOR1, DNMT3A, SMIM26, TMEM70, JARID2, YPEL1, ELAVL4, TDRD3, ARHGEF11, MED12L, MYO5A, CLIP3, NSD2, TRHDE, RASA3, SGPP1, AGO2, UTP23, CPLANE1, SERPINI1, DLC1, KAT6B, CCT7, NUDC, PPP2R5B, AP2S1, TMEM178B, FKBP1B, HNRNPD, VSTM2L, ATL2, TMEM144, DMXL1, SUMF1, APOD, ERO1A, MPP2, ELAPOR2, NDUFA5, MT-CO1, MAN1A1, GPI, TMSB10, AP1S1, EIF2S3, GTF3C1, MCTS1, RNF38, ADAM22, CCT8, SEMA6D, SEC11C, PIGK, FOXK1, SLC22A23, ERCC6L2, FOXO3, SCAF8, RPS4X, HSP90B1, BSCL2, CACNG8, TECPR2, MAPK6, NDUFAF2, PRDX5, ENPP2, RSPO2, ADCY9, GRB10, YJEFN3, SRSF1, PRMT8, FAF2, AKT3, RNF34, PNKD, RBM17, DDX1, SSBP3, NFIA, TSPYL5, ECHS1, RDX, EPC2, LSM8, CUX1, GP1BB, USP22, MOAP1, AHDC1, C11orf87, ATP5ME, RPL30, TOP1, KCNQ2, C9orf72, RPS15, ADAM23, CRPPA, SOWAHA, SF3B3, CTDSPL2, PDZD2, MAP2K2, ADAP1, ELF2, C12orf57, NME1, MT-ATP6, VGF, CNOT1, TMEM127, RRAGC, TBC1D9B, CPNE5, CSNK1G1, SLC39A9, MTA3, SUMO1, B4GALT6, ELAVL3, COPS9, RRAGA, MRPL19, MARK2, SV2B, UBC, CEP68, E2F3, EHD3, GSE1, HPCAL1, ATN1, COPE, NR3C2, TF, FBXL4, FAM131A, ATP2B2, CEP290, GOSR1, LGMN, TOX4, CDH18, PHACTR3, INPP4A, CCT5, NFATC2IP, FDFT1, RPRD2, PSMA2, THSD7A, TAGLN3, MSANTD4, EXOC6B, ROCK1, SOBP, SLITRK4, SIPA1L1, MSMO1, PLXDC2, ORMDL1, ARPP19, EHMT1, EMC4, RNASEH1, ZBTB43, MED4, PRRC2B, PGP, REX1BD, STS, CHORDC1, SMG7, RASGEF1A, UPF3A, ATP6V1D, ARHGAP20, C2orf69, RPL18, TBC1D19, AGO1, SLC12A5, IQSEC3, RAD54L2, BORCS5, ZC3H7B, DDX39B, CAMK1D, SNRPD2, PARM1, GALNT17, CCNY, GOLGA3, DNAJC19, APLP1, NDUFS7, SPCS2, VMA22, CKB, GABARAP, CHRM1, ADCY1, WDR41, TPD52, UQCRFS1, TENM2, PWWP3A, KANTR, SSR4, TIMM17A, TIMP2, BAZ1B, GSK3B, ADGRB2, JPT1, KCNJ4, WDR70, CADPS2, SAMD12, ATP11B, RNASEK, NUDCD3, MAPKBP1, WIPF3, ARIH1, ABL2, MCF2L2, GABBR2, LHFPL4, PSD, MPRIP, LRRC28, SPOCK3, LGI1, IDH3G, NUCKS1, CUTA, RBX1, CTNND1, PTPN5, PPHLN1, PUM2, PGRMC2, CAMKK2, TMEM132B, DIRAS1, RBM25, NCOR2, SESTD1, PDXP, MAP3K10, NEURL1, SQLE, HP1BP3, MTSS1, KIAA1328, EIF4ENIF1, PPM1H, TMED4, SLC24A4, TMEM219, GLUD1, COX7C, NDUFB8, FKBP3, DHRS7, TBC1D14, MAP3K5, SAP30L, KANSL1, EPRS1, SYNM, CCT4, EFHD2, ZXDC, DNAJC18, MVB12B, PLA2G12A, ZNF451, H2AZ1, FAM168A, TMSB4X, ATP5F1D, PLXNA1, MOB1B, EML2, CLASP1, SH3BGRL2, RAB11FIP4, KIAA0513, MACF1, GRIN2A, SRGAP2, GSTP1, PLEKHM2, MDH1, IQSEC2, ABHD14A, NICOL1, STOML1, TSHZ2, CDK5R1, SNTG1, MTMR9, NDUFAB1, RAPGEF1, ACOX1, CCDC184, ARHGEF2, YIPF3, DEAF1, MIF, TMTC1, RPL23, TEF, SPIDR, PCP4, SLC4A3, SPTLC2, TRAK1, PNMA8A, NIPSNAP2, MGA, SNN, GSR, SNX1, GLT1D1, SH3PXD2A, SCAND1, HGSNAT, BHLHE41, CPEB1, DIDO1, ATP5PB, SART3, PLEKHA2, EIF3E, TAOK1, PLP1, MXD1, TXNL4A, PNMA2, GABARAPL2, PACS1, SRI, HS6ST3, RAB11FIP2, FSTL4, FAM131B, ATP5F1B, MT-ATP8, CDK6, ZBTB18, RPS4Y1, RPL19, ADAM11, YWHAB, COX7A2, GNPTAB, CINP, MRTFB, ANKRD11, CLTB, RPL32, SNX30, BCL11A, ZNF280D, ATP2B3, EXTL3, UBE2H, TMEM178A, CA11, CCT2, CATSPER2, AP3D1, ATP1B2, BCL11B, MT-ND4, CRYAB, EIF2A, RNF180, CTIF, CEBPZOS, ZNF407, RNF11, CNTNAP4, ENO1, SLC25A37, EGR1, ATP6AP2, FXR1, VBP1, PFKP, NAPEPLD, KLHL3, FRS2, C9orf78, SMIM13, POLR2L, CHMP5, PSMA1, L2HGDH, TNPO2, NXPE3, ZNF506, PTPRR, AHI1, ATP5F1C, PDP1, NDUFV2, COX20, PGK1, SRSF7, KIF13A, OXCT1, KCND3, PRDX1, TNRC6C, DNAJC12, AKR1B1, CRKL, EZH1, SOS2, EXOSC6, SNX27, CBLN4, SNX2, HIBCH, VCP, CDK2AP1, HAPLN4, AURKAIP1, C2CD5, KLF7, COX6A1, SSBP1, CEP350, HIKESHI, SLC25A11, FAM168B, ITGB1BP1, ARF4, C6orf89, KIF3B, AAGAB, SNX3, CRTC1, RNF115, SMIM10L2B, NDUFC2, PPA1, ZCRB1, SOCS7, MMP24OS, MECP2, PWWP3B, UBLCP1, RNPC3, PSMB1, SELENOH, ZFP14, ZKSCAN1, TUT7, CEBPZ, PLEKHM3, MEIS3, COPS6, PNMA8B, PIN1, STK4, APTX, COMMD7, PPARGC1A, GPATCH2L, PXK, FMR1, GNAI1, COX7A1, TLE4, FBXL20, DNAL1, REEP2, ANAPC11, CAMK2A, COL26A1, PURB, RPL11, ZNF721, EFR3B, INPP4B, ADNP2, C14orf132, DESI1, SIPA1L2, ATP5PF, NDUFB9, PHC3, SRSF10, OBI1, KIAA1191, PCDH17, CMIP, MICOS13, KCNF1, NAMPT, TTLL7, SGCD, ZFYVE16, GTPBP10, NEFL, DENND5B, SLC25A22, BMPR2, TACC1, SGK3, RPL6, PIP4K2B, CIRBP, MLF2, SCFD2, LYST, AP1AR, LY6E, FAM199X, OPTN, CEP57, TUBB, FBXL15, BRD3, RORA, CBR1, PUS7L, KCNA2, COLGALT2, ZC3H14, CEP170B, PIAS1, GALNT2, JCAD, SNX6, RUBCN, SLC22A10, WNK2, SLC9A6, OSBP2, ST3GAL3, SCAPER, DEMA1, FASTKD2, HBS1L, DNAJC5, MAPK4, DPYSL3, RPS17, ZBTB16, PSMA4, TMEM151B, TRMT10C, NTRK3, DCP1A, HACE1, SLC1A2, INIP, ZMIZ1, GBA2, NELFB, DIPK2A, PRR14L, SFXN5, API5, GPRASP1, MLLT6, DHPS, SP3, RUSC2, ATP2B4, IGSF21, RIMS3, PIK3R2, DOC2A, TMEM135, TRPM7, RPL36AL, AHSA1, FZD3, CISD2, SKI, LPCAT4, ACAP3, LNPEP, NCS1, NDUFB6, KIAA1671, FUBP3, ABHD18, LRRK2, NME3, ARHGAP35, PHTF1, RHEB, TMX2, SSH1, KPNA1, ARPC5, DDX5, KIFC2, KIF5A, HOMER1, JOSD1, RAF1, KLC2, BICD2, CLU, SRSF5, ILF2, DBT, OGDH, BICRAL, GABRA3, PER3, TTBK2, GLO1, DDX18, RORB, CCDC144A, LARS1, GABRD, LRRC58, CHGA, MAZ, CACNA1B, CNTN3, VPS28, RPL10A, TUT4, NMT1, NOS1AP, DPP10, XPOT, ANP32E, TOLLIP, RTL6, ATF2, POLR2F, GNAZ, WDR83OS, RPL7, KSR2, FAM53B, SCG2, DLG4, CNTNAP5, ME1, RNF168, DUSP8, COPS5, ZDHHC20, GTF2F1, RBM18, IDI1, SOD2, ABR, EPN2, CAPS2, SLIRP, PBRM1, UQCRB, UBA5, SNRPD1, PIP5K1A, SSX2IP, TMEM8B, PTK2B, HOPX, NAV2, MTRFR, DNER, SNCG, KMT2D, SCRG1, PIK3C2A, RPL14, TTLL11, ATG9A, ACVR2A, NDUFS1, CHMP2A, MBTPS1, MDM2, KCNAB2, SLC12A6, FAM228B, DDX6, TSPYL2, NDUFA8, KCNH5, CCDC28A, C4orf50, USP4, SCD, KDM5A, USP24, GCFC2, ANKRD36, TNPO1, MLLT1, TAF1, PSMC1, RNF4, ZER1, RERE, AVL9, HINT1, HSPA9, CLCN6, GRID2, PPIP5K2, JAKMIP1, SYNPO, DNAJB1, CHD8, KIAA0232, LRP12, XIAP, NRSN2, EIF5, PPIA, SYT16, CALD1, NLK, ACVR1B, EPC1, EP400, INSR, PPP3CA, ANKRD33B, GALNT9, CBR4, FXR2, PRKAG2, GAP43, PGBD5, SLC39A11, SH3BGRL3, ARL6IP4, RANBP1, MFN2, SLC11A2, STEAP2, MGAT5B, ADD1, BDP1, CTBP1, TRIM8, MTHFD1, KCND2, NUDT3, SLC35D4, RPS21, FDPS, SS18L1, RHOQ, GAD1, TYW3, ZDBF2, FMN1, PMS2, MLH3, DDX24, ETNK1, ATXN1, C19orf12, BRD10, SOD1, COX6C, LRRC7, IFT54, RPL12, SEC16A, C1QBP, PET100, SUB1, PLPPR5, NMNAT2, KCNH3, GRK2, PHTF2, TSHZ3, KCTD16, NLN, FGF9, FBXO27, SMIM14, NEDD4L, GULP1, ZNF91, ARFGEF3, MT-CO2, DGCR2, COX17, FSD1, TRAPPC12, PSMD8, NFIX, MAGI3, ATP5MC3, TMEM258, FAM219A, RASD2, CNR1, SNX13, RPL13, ARPC2, FYN, MTMR3, GPR162, GADD45GIP1, CALM2, DDX42, CISD1, SSR3, KLHL18, RAB40C, CEP97, VAMP1, NDFIP2, WDR33, ASXL2, NEDD8, GUCY1A2, AMIGO1, NUP133, POGZ, GTF2H5, NDUFB3, HMG20A, GPX4, AFTPH, ETFB, PFKM, WRN, NDUFB10, KLHDC1, ERP29, SECISBP2L, RPSA, LANCL1, TOMM5, PLXNC1, CYTH1, ITSN1, OSBP, NRIP1, CDH22, MFF, GTF2A1, EWSR1, GRIP1, MFHAS1, CHCHD2, CRYM, NHLRC2, FBXL17, SYNGR1, MTIF3, UBA52, RPS15A, CPEB3, SLC25A26, MTCL2, MINDY2, MRPS27, RPAIN, CYC1, ZNF445, FAXC, SLC1A4, ERLEC1, SCN2B, ZC3H6, SPPL3, ATP5MC2, ATG2B, HDIP1, SIN3B, TUFM, CD63, CADM3, TARBP1, DYNC1LI1, LRFN2, EAPP, ELMOD1, ZNF718, DSTN, GFAP, MEF2D, GORASP2, NSA2, ATP1B3, KCNQ3, INTU, PPP2R2C, PPFIA4, MPPED1, PSD3, TTYH3, SCMH1, LTBP3, PRDX6, PRRT1, CACNG7, CAMKK1, LDHB, DST, SGSM1, DCLK2, TANC2, MT-ND5, RPL18A, PSMD2, PFN1, MYG1, BTF3, KLHDC10, AZIN1, MYL6, KHDRBS1, FTO, TFG, DLGAP4, SEPTIN9, ZRANB3, LSM4, SPATA2, PIP4P2, ST18, NPTX2, TENT4A, SMARCAD1, BLOC1S6, PPP3CC, LMTK1, CDK16, LMTK3, TLK2, SLC6A17, ZMAT3, CLTC, BRI3, SNRK, MLIP, CDK5, NSUN6, UBFD1, UBAP2, CD164, DNAAF9, SLC25A3, QDPR, HNRNPA3, LMBRD2, DNAJC11, DYNC2I1, MTMR7, CHMP4B, EYA3, INO80D, B3GAT1, UNC5D, PIAS2, LONRF1, NDUFV3, PRMT1, GCLM, SNRNP25, GRIK5, RPL35, ATOSA, PUM3, ZC3H15, RPS19, TOMM7, LAMP5, NDUFAF4, ICA1L, AK1, SEPTIN7, TSPAN14, RPL26, STX1A, NCOA2, RANBP2, DGKE, RDH11, RPS10, CHP1, HOOK1, TOM1L2, ATP6V0B, TAF15, PSMD4, USP11, RIMKLA, CLEC16A, SAMD4B, DBI, VMA21, CCT6A, GRAMD1B, FIBP, CUL3, ATP5PO, UBE3C, PDHA1, RBBP6, HACD3, RAMP1, PYGB, DHX29, HCFC1R1, STOX2, ATF4, ZBTB21, ELP1, MMP16, MLLT10, ELAPOR1, CPEB2, QRICH1, RPL21, CADPS, NUP58, CCDC85B, UBN2, SORBS2, TASOR, SERP2, KDM3B, ZNF428, GOLGA8A, ZBTB20, FAM204A, PNCK, ADNP, FAM171A2, HS3ST4, CEP85L, DGUOK, METTL9, QTMAN, NEFH, PTGES3, DRAP1, GOLM2, EMC3, EIF4A1, UBR5, NAP1L4, SRP14, PHPT1, ATXN3, PRRT2, ZMYM3, REV1, NDUFA12, CFAP221, NT5DC3, PGAM1, SYTL2, POMP, ESF1, RPS18, ATP5MF, XRN2, SNX4, UBE2O, ANKRD36C, JTB, DMD, FIS1, AKAP13, COX4I1, ARHGAP5, SPOCK2, TUBB4B, H4C3, ASPNAT, RPS27A, PRKAR2B, LRRN2, ZNF148, RPL5, PRPF8, SHC3, CNTN4, BCL7A, GPATCH8, ARF1, ACADM, CIAO2B, PARN, ERI3, SLC20A2, SLC30A3, FOCAD, SLC38A2, PCMTD2, TMPO, OGA, ITPKA, RASL10A, ALKBH5, BEX1, LETM1, NDUFA2, SERPINE2, COX5A, GABRB2, MAP7D1, UNC13A, ITPR1, ELOB, PCDH19, RNF175, LRRK1, ATP8A1, SUCLG1, PHF24, PKM, GPR155, RPL24, EPB41, HS3ST2, CPE, MEF2A, LRRTM4, MLLT11, CHPT1, CALR, PTPRT, KGD4, LDHA, DNAJB14, AP3S2, MAGEH1, MGST3, BSDC1, GPR37, NRXN2, RPS3A, PHACTR4, BCAP31, NIN, MICOS10, ZC3H8, RPL35A, ARHGEF17, HSPD1, WDPCP, FEZ1, PTPRO, EIF4E3, COPB2, NBN, CD200, DENND11, UGP2, LUC7L3, MARF1, APC2, TPPP, INF2, ZBTB4, ADCY5, MAGEF1, PPP1R9B, ELK1, PCCB, DOP1A, RPL38, EMC7, EP300, POLK, HSD17B4, ACTR10, PLCG2, ATP5IF1, RTF2, IDS, PHC2, ASH2L, TMCC1, ABCA5, RPL10, PIK3R1, KNDC1, MDM4, FOXP1, CCNDBP1, OTUD7A, INO80, PUM1, UBA1, CLVS2, IWS1, SNTB2, RHOBTB2, NR2F1, HSPA1A, OAZ1, HERC3, MRPL34, SNX29, VIRMA, ATP6V0C, COX7B, MRPL18, CTTN, TMEM35A, NDUFS6, SACS, TECPR1, GNG3, ZBTB41, CEP15, VOPP1, NOL4, TTBK1, EFCAB14, TET3, CLSTN2, GNAS, UPF1, PSMB5, MAPK14, UNC5A, SPATS2, CHML, ARK2C, SEC61G, MROH1, SELENOW
